Paper: PMC4605305
Source: Rummagene, which extracts columns of genes from supplementary tables. Genes are given as human symbols even where the study used another organism, and not in the table's order.

Column: supp_gkv816_nar-01883-a-2015-File009.xlsx-Table_S1-Unnamed_2
Caption: SUPPLEMENTARY DATA
Genes (2014): AACS, AAMDC, AASDHPPT, ABCC1, ABCC4, ABI2, ABL1, ABLIM1, ABR, ACACA, ACAD8, ACAD9, ACADM, ACER3, ACIN1, ACLY, ACOT13, ACOX1, ACSF3, ACSL3, ACSL4, ACSS2, ACTL6A, ACTN1, ACTR10, ADAM9, ADAR, ADARB1, ADD1, ADD3, ADGRE2, ADGRL2, ADNP, ADSL, AFDN, AFF3, AFF4, AFTPH, AGAP1, AGAP2, AGAP3, AGBL5, AGFG1, AGL, AGO3, AGTPBP1, AGTRAP, AHCTF1, AHCYL1, AIG1, AKAP1, AKAP11, AKAP13, AKAP8L, AKAP9, AKR1A1, AKR1C1, AKR1E2, AKT2, ALDH1A2, ALDOA, ALG13, ALG3, ALKBH3, ALMS1, AMBRA1, AMOTL1, ANAPC16, ANGEL2, ANK3, ANKHD1-EIF4EBP3, ANKMY2, ANKRD10, ANKRD12, ANKRD13C, ANKRD13D, ANKRD17, ANO6, ANXA11, AP1M1, AP1S3, AP2S1, AP4E1, AP4M1, APAF1, APBA1, APBB2, APC, APH1A, API5, APLF, APMAP, APP, ARAP1, ARFGAP1, ARFGAP2, ARFIP1, ARFIP2, ARHGAP10, ARHGAP12, ARHGAP17, ARHGAP21, ARHGAP4, ARHGAP44, ARHGAP5, ARHGEF1, ARHGEF10, ARHGEF12, ARHGEF7, ARID1A, ARID1B, ARID2, ARID4A, ARID4B, ARID5B, ARIH2, ARK2N, ARL13B, ARL4A, ARMC8, ARMCX3, ARNT, ARPP21, ARRB2, ARRDC1, ARV1, ASAP1, ASAP2, ASCC2, ASNS, ASPH, ASPSCR1, ASS1, ASXL1, ATAD1, ATAT1, ATF2, ATG10, ATG16L2, ATG4A, ATG7, ATL2, ATM, ATN1, ATP11B, ATP11C, ATP1B3, ATP2B1, ATP2B4, ATP5F1C, ATP5IF1, ATP6V1F, ATP9B, ATRX, ATXN2, ATXN7L1, AUP1, AURKA, AXIN1, AZI2, BABAM2, BACC1, BAG6, BAGE5, BANP, BAX, BAZ1A, BAZ2B, BBS1, BBX, BCAP29, BCAS3, BCAT2, BCL11A, BCL11B, BCL2L1, BCL2L13, BCL6, BCL7A, BCLAF1, BCOR, BCR, BEX3, BID, BIN1, BKGD, BLM, BLOC1S6, BLTP3A, BLVRA, BLZF1, BMAL1, BMAL2, BMP1, BNIP1, BNIP2, BOD1L1, BPTF, BRAP, BRCA1, BRCC3, BRD1, BRD2, BRD3, BRD4, BRD8, BRMS1, BROX, BRPF1, BRWD3, BTBD10, BTBD3, BTN2A1, BTRC, BUB3, BUD23, BZW2, C2CD5, C5orf22, C9orf85, CABIN1, CACNB3, CAD, CALML4, CALU, CAMK2D, CAMK2G, CAMKK2, CAMLG, CAMTA1, CAMTA2, CAND1, CANT1, CAP1, CAPN15, CAPRIN1, CAPZB, CARD16, CARM1, CARS1, CASC3, CASD1, CASK, CASP1, CASP10, CASP2, CASP3, CASP6, CASP7, CASP8, CAST, CBFA2T3, CBFB, CBLB, CBS, CBX5, CCAR1, CCAR2, CCDC126, CCDC136, CCDC144A, CCDC18, CCDC25, CCDC43, CCDC66, CCDC7, CCDC82, CCDC88A, CCM2, CCNC, CCND3, CCNL1, CCNL2, CCNQ, CCNT1, CCNT2, CCNY, CCP110, CCSER2, CCT4, CCT6A, CD40LG, CD46, CD47, CD55, CD59, CD6, CD79B, CD84, CDADC1, CDC14A, CDC16, CDC25A, CDC25C, CDC27, CDC42, CDC42BPA, CDC42SE2, CDC45, CDC7, CDCA2, CDCA7L, CDK10, CDK12, CDK13, CDK5RAP2, CDK7, CDK8, CDKAL1, CDKN1A, CDKN2AIP, CDS2, CDYL, CECR2, CELF2, CEP120, CEP152, CEP170B, CEP250, CEP295, CEP43, CEP57, CEP97, CEPT1, CERS5, CERT1, CFAP61, CFL2, CHCHD7, CHD2, CHD4, CHEK1, CHEK2, CHKA, CHN1, CHN2, CHPT1, CHRNA7, CHTF8, CHTOP, CHURC1, CIT, CKLF, CLASP1, CLASP2, CLASRP, CLCN6, CLEC16A, CLIP1, CLK1, CLK3, CLK4, CLN3, CLSTN1, CLSTN3, CLTA, CLTB, CLTCL1, CMPK1, CNBP, CNEP1R1, CNKSR2, CNNM3, CNOT10, CNOT2, CNOT4, CNOT6, CNPY3, CNST, CNTRL, CNTROB, COA1, COL6A3, COPA, COPS7B, COPZ1, COQ10B, COQ5, COQ8A, CPEB4, CPNE1, CRCP, CREB1, CREBBP, CRELD2, CREM, CRTC2, CRYZL1, CSDE1, CSNK1A1, CSNK1D, CSNK1G1, CSNK1G2, CSNK1G3, CSPP1, CSTF2, CTIF, CTNNB1, CTNNBL1, CTNND1, CTTN, CUL2, CUL4A, CUX1, CWC27, CWF19L1, CYFIP1, CYFIP2, CYLD, CYSTM1, DAAM1, DAB2, DAP3, DAZAP1, DBF4B, DBN1, DCAF1, DCAF10, DCAF17, DCAF6, DCAF8, DCBLD2, DCLRE1B, DCLRE1C, DCTN1, DCUN1D4, DCUN1D5, DDAH2, DDIT3, DDR1, DDX11, DDX39A, DDX3X, DDX42, DDX46, DDX50, DENND1A, DENND1B, DENND3, DENND4C, DEPDC5, DGCR2, DGKD, DGLUCY, DGUOK, DHDDS, DHX30, DHX33, DHX35, DIABLO, DIAPH1, DIAPH2, DIAPH3, DICER1, DIS3, DIS3L2, DISC1, DLG1, DLG3, DLG4, DLGAP4, DLST, DLX1, DMAP1, DMD, DMPK, DMTF1, DMXL1, DMXL2, DNAAF9, DNAJA3, DNAJC1, DNAJC10, DNAJC21, DNAJC25, DNAJC3, DNAJC5, DNAJC7, DNAJC8, DNLZ, DNM1L, DNM2, DNMT1, DNMT3A, DNMT3B, DNTTIP1, DOCK10, DOCK3, DOCK4, DOCK7, DOCK9, DOK1, DOT1L, DPAGT1, DPF2, DPH3, DPP8, DPP9, DPY19L4, DPYD, DRC8, DST, DTL, DTNB, DTX2, DUSP10, DYNC1I1, DYNC1I2, DYNLL1, DYRK1A, DYSF, DZANK1, DZIP3, E2F6, ECT2, EDRF1, EED, EEFSEC, EFCAB14, EHBP1, EHMT1, EHMT2, EI24, EIF2A, EIF2AK4, EIF3K, EIF3L, EIF4A2, EIF4B, EIF4ENIF1, EIF4G1, EIF4G2, EIF4G3, EIF4H, EIF5, ELK1, ELL, ELMO2, ELMO3, ELOVL1, ELP2, EMC10, EML4, EMSY, ENAH, ENOX1, ENOX2, ENTPD6, ENTR1, EOLA1, EP400, EPB41, EPB41L1, EPN2, ERAL1, ERBB2, ERBIN, ERC1, ERCC2, ERCC3, ERI3, ERLEC1, ESCO1, ESR2, ESRP1, ESYT2, ETS1, EVI5, EVI5L, EVL, EWSR1, EXOC1, EXOC7, EXOG, EXOSC1, EXOSC2, EXT1, EXT2, EYA3, EZH2, F3, FAM111B, FAM120A, FAM120B, FAM135A, FAM168A, FAM184A, FAM193A, FAM76A, FAM76B, FANCA, FANCC, FANCD2, FANCG, FAS, FASTKD4, FAT1, FAXC, FBH1, FBLN2, FBXL20, FBXL4, FBXO16, FBXO25, FBXO28, FBXO36, FBXO38, FBXO5, FBXO9, FBXW11, FBXW2, FBXW7, FCHSD2, FER, FGFR1, FGFR1OP2, FGFR3, FGGY, FHL1, FIP1L1, FIRRM, FIS1, FKBP14, FKBP5, FKTN, FLI1, FLNA, FLNB, FLOT2, FMNL1, FMNL2, FMNL3, FMR1, FNBP1, FNBP4, FNDC3A, FNIP1, FNTA, FOXJ3, FOXK2, FOXM1, FOXN3, FOXP1, FOXRED1, FPGS, FRS2, FRY, FSD1L, FUBP1, FUBP3, FUS, FUT8, FXR1, FYN, FZR1, G3BP1, G3BP2, G6PC3, GABPB1, GABRB2, GABRB3, GALNT10, GALNT13, GAPVD1, GATD1, GATD3, GCC2, GDI2, GEMIN7, GFPT1, GGCT, GIGYF2, GINS3, GIPC1, GIT1, GIT2, GK, GLCE, GLE1, GLG1, GLYR1, GNAS, GNB1, GNB2, GNPAT, GOLGA1, GOLGA2, GOLGA4, GOLGB1, GOLM2, GOLPH3L, GOPC, GPBP1, GPHN, GPI, GPN1, GPR137, GPS1, GPSM3, GRAMD1B, GRAMD2B, GRIP1, GRK3, GSE1, GSK3B, GSN, GSTM1, GSTM4, GTF2I, GTF3C5, GTPBP10, GTPBP3, GUF1, GYG1, H2AZ2, HAT1, HAUS1, HAUS2, HAUS3, HAUS4, HAUS5, HDAC11, HDAC3, HDC, HDGF, HDHD2, HEATR3, HELLS, HERPUD1, HHAT, HIF1A, HIKESHI, HINFP, HIPK1, HIPK2, HIPK3, HLA-A, HM13, HMBOX1, HMBS, HMG20A, HMGA1, HMGN3, HMGXB4, HMMR, HMOX2, HNRNPA1, HNRNPC, HNRNPD, HNRNPDL, HNRNPF, HNRNPH1, HNRNPH3, HNRNPK, HNRNPL, HNRNPR, HNRNPU, HNRNPUL1, HRAS, HSD17B4, HSF1, HSF2, HSP90AA1, HSPH1, HTRA2, HUWE1, HYCC2, ICE2, IDE, IDH2, IDH3A, IDNK, IFNAR2, IFT122, IFT38, IFT43, IFT52, IGHMBP2, IKBKG, IKZF1, IL15, IL1RAP, IL4R, IL6ST, IL9R, ILF3, ILK, IMPDH2, INF2, ING1, ING3, ING4, INIP, INO80, INPPL1, INSIG1, INSR, INTS10, INTS6L, IP6K2, IPO4, IPO5, IPO9, IQCE, IQCH, IQCK, IQSEC1, IRF1, IRF3, ISCU, ITCH, ITGA5, ITGA6, ITGB1, ITGB5, ITPR1, ITPRID2, ITSN1, ITSN2, IVNS1ABP, JADE2, JAKMIP2, JMJD6, JMJD7-PLA2G4B, KALRN, KANK1, KANSL3, KARS1, KAT5, KAT6B, KAT7, KBTBD8, KCNAB2, KCNIP2, KCTD13, KCTD17, KDM1A, KDM5C, KDM6A, KIAA1958, KIDINS220, KIF15, KIF21A, KIF21B, KIF22, KIF23, KIF2A, KIFAP3, KLC1, KLF10, KLF6, KLHDC10, KLHL2, KLHL24, KLHL5, KLHL7, KMT2A, KMT2C, KMT2E, KMT5A, KMT5B, KNL1, KNSTRN, KRABD4, KRAS, KTN1, L3MBTL3, LAMP2, LAMTOR2, LARP1B, LARP4, LARP4B, LAS1L, LASP1, LCK, LCLAT1, LCMT1, LCORL, LDAF1, LEF1, LEPR, LETMD1, LGTN, LIAS, LIMK2, LIN52, LMAN2L, LMO1, LMO2, LMO4, LMO7, LPP, LRP8, LRR1, LRRC28, LRRC61, LRRC8B, LRRFIP1, LRRFIP2, LRRIQ1, LRTOMT, LSM14A, LSM14B, LSM5, LTAP1, LTB4R, LTBP4, LTO1, LUC7L, LUC7L2, LYPLAL1, LYRM1, MACF1, MACROH2A1, MADD, MAGI1, MALT1, MANBAL, MAP2K3, MAP2K4, MAP3K3, MAP3K4, MAP3K7, MAP4, MAP4K4, MAP7D1, MAPK14, MAPK7, MAPK8, MAPK9, MAPKAP1, MAPKAPK2, MAPRE2, MAPT, MARK1, MARK2, MARK3, MARK4, MAST2, MAST4, MASTL, MAT2A, MATR3, MAX, MAZ, MBD1, MBNL1, MBNL2, MBTD1, MBTPS2, MCL1, MCRS1, MCTP1, MCU, MDGA1, MDM2, MDM4, MEAF6, MECP2, MED12L, MED14, MED15, MED24, MED25, MEF2A, MEIS1, MEIS2, MELK, MEMO1, MEN1, METTL15, MFAP3, MFF, MFN2, MGME1, MGRN1, MIA2, MIB1, MICAL1, MICAL2, MICAL3, MICB, MICOS10, MIEF1, MIER1, MINK1, MINPP1, MKNK1, MLH1, MLLT10, MLLT3, MLLT6, MLST8, MLX, MMS19, MNMIP1, MOB4, MORF4L1, MOSMO, MOV10, MPHOSPH9, MPRIP, MPZL1, MRE11, MRPL13, MRPL22, MRPL42, MRPS11, MRPS18A, MRPS35, MRRF, MRS2, MSANTD2, MSH2, MSH6, MSI2, MSL1, MSMO1, MTA1, MTA3, MTDH, MTF2, MTHFD1, MTHFD2, MTHFD2L, MTM1, MTMR1, MTMR10, MTMR14, MTMR3, MTRR, MTURN, MTX2, MUC1, MVK, MVP, MXI1, MYB, MYCBP2, MYEF2, MYH10, MYLIP, MYNN, MYO18A, MYO19, MYO1B, MYO5A, MYO6, MYO9A, MYO9B, NAA16, NAA25, NAA60, NAAA, NAB2, NACA, NADK2, NAE1, NAP1L1, NAP1L4, NAPB, NARF, NASP, NBEA, NBPF10, NBPF12, NBPF8, NCAM1, NCAPD2, NCAPG2, NCK2, NCOA1, NCOA4, NCOA5, NCOA7, NCOR1, NCOR2, NDEL1, NDRG2, NDRG3, NDUFA3, NDUFAF5, NDUFB5, NDUFV3, NECAP2, NEDD1, NEK1, NEK11, NEO1, NF1, NF2, NFAT5, NFATC1, NFATC2, NFATC3, NFE2L2, NFIC, NFKBIB, NFX1, NFYA, NFYC, NGLY1, NHLRC3, NIN, NIPSNAP2, NKTR, NLRP1, NME1-NME2, NMT1, NOMO2, NONO, NOVA1, NPM1, NPRL3, NPTN, NR1H3, NR4A3, NRDC, NRF1, NSD2, NSD3, NSMF, NSRP1, NT5C3A, NT5DC1, NUB1, NUBPL, NUCB2, NUDT7, NUMA1, NUMB, NUP107, NUP214, NUP35, NUP58, NUP88, NUP98, NUTF2, NVL, OBSCN, OCEL1, OCIAD1, ODF2, ODR4, OFD1, OGDH, OGFOD1, OGT, OPA1, ORMDL2, OS9, OSBPL3, OSBPL9, OSGEPL1, OSTF1, OXR1, P3H1, PABPC4, PACSIN2, PALLD, PALM, PALM2AKAP2, PALS1, PAM, PAN3, PAPOLA, PAPOLG, PARD3, PARP14, PARP6, PATZ1, PAX6, PBRM1, PBX3, PCBP2, PCDH19, PCED1A, PCGF2, PCM1, PCNP, PCNT, PCNX4, PCSK7, PCYT2, PDCD4, PDE4DIP, PDGFA, PDIA3, PDK1, PDLIM5, PDLIM7, PDXK, PEX11A, PEX2, PEX26, PEX5, PEX5L, PFDN5, PFKFB3, PFKM, PFKP, PGAP2, PGPEP1, PGS1, PHF14, PHF20, PHF20L1, PHF21A, PHF21B, PHF3, PHLDB1, PHLDB2, PHTF2, PI4KB, PICALM, PIF1, PIGC, PIGT, PIGU, PIK3R1, PIKFYVE, PILRB, PIP5K1A, PISD, PITPNB, PITPNC1, PKM, PKMYT1, PKN1, PKN2, PKP4, PLA2G6, PLAA, PLAG1, PLAUR, PLCH1, PLCL1, PLEKHA1, PLEKHA5, PLEKHA8, PLEKHB2, PLEKHM2, PLS3, PMAIP1, PMEPA1, PML, PMS1, PMS2, PNPLA6, POLB, POLD3, POLH, POLR2F, POLR3E, POLR3F, POM121, POMT1, POU2F1, PPARD, PPARG, PPEF1, PPFIA1, PPFIBP1, PPHLN1, PPIP5K1, PPIP5K2, PPM1A, PPM1B, PPME1, PPP1CA, PPP1R12A, PPP1R1C, PPP1R21, PPP2R2D, PPP2R5B, PPP2R5C, PPP2R5E, PPP3CA, PPP3CB, PPP3CC, PPP4C, PPP4R2, PPP5C, PPP6R2, PPP6R3, PRC1, PRCC, PRCP, PRDM2, PRDX1, PRDX5, PRKACB, PRKAR1A, PRKCA, PRKCD, PRKD2, PRKDC, PRKRIP1, PRMT1, PRMT2, PRMT5, PRORP, PROSER1, PRPF18, PRPF3, PRPF38B, PRPF39, PRPSAP2, PRR13, PRRC2B, PRRC2C, PRUNE1, PSAT1, PSEN1, PSMA3, PSMA4, PSMC5, PSMD12, PSMD13, PSMG4, PTBP1, PTBP2, PTDSS2, PTK7, PTPN12, PTPN6, PTPRA, PTPRE, PTPRK, PTPRM, PTPRU, PTS, PUF60, PUM1, PUM2, PWWP2A, PXDN, PXK, PXN, PXYLP1, QTMAN, QTRT2, R3HCC1L, R3HDM1, R3HDM2, RAB11FIP1, RAB18, RAB22A, RAB2A, RAB3IP, RAB4A, RAB6A, RAB9A, RABEP1, RABGAP1, RABGAP1L, RABGEF1, RAC1, RAD17, RAD50, RAD51B, RAD51C, RAD51D, RAI14, RALGAPA1, RALGAPB, RALGPS1, RALGPS2, RALY, RAP1GDS1, RAPGEF1, RASA1, RB1, RBBP4, RBBP6, RBFOX2, RBM10, RBM14, RBM15, RBM23, RBM25, RBM26, RBM27, RBM3, RBM4, RBM41, RBM5, RBMS1, RBMX, RBPJ, RCL1, RCN2, RCOR3, RCSD1, RECK, REEP4, REEP6, RELCH, REST, RETREG3, REV3L, RFC2, RFC5, RFX3, RGPD6, RGS12, RGS3, RGS6, RHBDD1, RHBDD2, RHOC, RHOT1, RIC8B, RICTOR, RIF1, RIPOR2, RLIG1, RMDN2, RNF115, RNF121, RNF13, RNF14, RNF146, RNF167, RNF185, RNF19A, RNF216, RNF34, RNF38, RNF7, RNF8, RNPEP, RNPS1, RO60, ROBO3, RPAIN, RPAP2, RPE, RPGR, RPLP0, RPP38, RPRD1B, RPRD2, RPS10, RPS24, RPS6KB1, RREB1, RSPRY1, RSRC1, RSRC2, RSRP1, RTN3, RTN4, RUFY3, RUNX1, RUNX2, RUSC1, RWDD3, RXRB, S100PBP, SAE1, SAFB, SAP30BP, SAP30L, SARNP, SAT1, SATB1, SAXO6, SCAF4, SCAF8, SCAI, SCAMP1, SCCPDH, SCFD1, SCLY, SCMH1, SCML1, SCP2, SCRIB, SCYL2, SDCBP, SDCCAG8, SDF4, SDHC, SDR39U1, SEC11A, SEC13, SEC24B, SEC31A, SEH1L, SELENOI, SELENOO, SELENOW, SENP1, SENP6, SERP1, SERPINH1, SESTD1, SET, SETD2, SETD3, SETD5, SETDB1, SETDB2, SEZ6L2, SF1, SFI1, SFSWAP, SFT2D2, SGK3, SGSM2, SH2B1, SH3BGRL, SH3KBP1, SH3PXD2A, SHC1, SHF, SHMT1, SHOC2, SHTN1, SIN3A, SIPA1L2, SIRT1, SKIL, SKP2, SLA2, SLAIN1, SLC12A6, SLC19A2, SLC25A14, SLC25A16, SLC25A17, SLC25A25, SLC25A26, SLC25A33, SLC25A44, SLC30A5, SLC35A1, SLC35A3, SLC38A6, SLC39A11, SLC39A9, SLC49A4, SLC4A4, SLC6A6, SLC7A6, SLC9A5, SLCO4A1, SLCO5A1, SLIT2, SLK, SLMAP, SLTM, SMAD2, SMAD6, SMAP1, SMARCA1, SMARCA2, SMARCA4, SMARCB1, SMARCD1, SMARCD3, SMARCE1, SMC2, SMC4, SMG7, SMN1, SMN2, SMNDC1, SMPD4, SMURF1, SMYD2, SNAP23, SNAP25, SNAP47, SNAPIN, SNCA, SND1, SNRK, SNRNP48, SNRNP70, SNRPA1, SNRPB2, SNRPN, SNX1, SNX11, SNX14, SNX24, SNX25, SNX5, SOAT1, SOBP, SOCS7, SOD1, SORBS1, SORBS2, SORD, SP1, SP100, SP140, SPAG9, SPAST, SPATA13, SPATA20, SPECC1, SPECC1L, SPIDR, SPIN1, SPINT2, SPIRE1, SPNS1, SPPL2A, SPRTN, SPTAN1, SRCIN1, SREBF1, SREK1, SRGAP2, SRGAP3, SRP54, SRPK2, SRRM2, SRSF10, SRSF11, SRSF2, SRSF3, SRSF5, SRSF7, SS18, SS18L1, SSBP2, SSBP3, SSBP4, ST7, STAC, STAG2, STARD13, STARD3NL, STAT3, STK24, STK26, STK32B, STK33, STK35, STK39, STK4, STRADA, STRN3, STT3A, STX17, STX2, STX3, STXBP1, STXBP2, STXBP5, SUB1, SUCO, SUGP2, SUMF2, SUMO1, SUN1, SUPT20H, SUPT6H, SUV39H2, SWAP70, SYK, SYNCRIP, SYNE1, SYNE2, SYNGAP1, SYNJ1, SYNJ2, SYNRG, SYT1, SZRD1, TAB2, TACC1, TADA2A, TAF1, TAF15, TAF1B, TAF6, TAL1, TANC2, TANK, TATDN1, TAX1BP1, TBC1D1, TBC1D15, TBC1D22A, TBC1D25, TBC1D31, TBC1D4, TBC1D9B, TBL1X, TBPL1, TCEA1, TCEANC2, TCERG1, TCF12, TCF20, TCF25, TCF7, TCF7L2, TCP1, TDG, TDP1, TEAD1, TEAD4, TECR, TENT2, TERF1, TET2, TFAM, TFDP1, TFDP2, TFE3, TFEB, TFG, TFRC, TGDS, TGFBR2, THAP6, THAP9, THOC5, THRA, THRAP3, THYN1, TIA1, TIAL1, TIAM1, TIMM8B, TIMM9, TJAP1, TJP2, TLK1, TLK2, TM9SF4, TMC6, TMED3, TMEM106C, TMEM117, TMEM126B, TMEM135, TMEM14B, TMEM161B, TMEM167A, TMEM168, TMEM183A, TMEM200A, TMEM219, TMEM222, TMEM245, TMEM62, TMEM63B, TMEM71, TMEM87A, TMEM87B, TMOD2, TMPO, TNIK, TNK2, TNRC6A, TNRC6B, TOGARAM1, TOM1L1, TOP1, TOP6BL, TP53, TP53BP1, TPD52, TPD52L2, TPK1, TPM1, TPM2, TPM3, TPP2, TPST1, TPTE2, TRA2A, TRA2B, TRAF2, TRAF3, TRAF6, TRAFD1, TRAPPC9, TRERF1, TRIM33, TRIM38, TRIO, TRIP10, TRIP11, TRIP12, TRIP4, TRMT10B, TRMT11, TRMT13, TRMT2B, TRPC1, TRPC4AP, TRRAP, TSC1, TSC22D2, TSEN15, TSEN2, TSLIG3C, TSPOAP1, TSR1, TSR2, TTBK2, TTC1, TTC3, TTC33, TTC7B, TTLL5, TULP3, TUSC3, TUT7, TXNDC11, TXNDC15, TXNL4A, TXNRD1, TYMS, TYW1, TYW3, U2SURP, UBA3, UBA5, UBAC1, UBAP1, UBASH3B, UBE2E1, UBE2E2, UBE2F, UBE2I, UBE2L3, UBE2L6, UBE2Q2, UBE2V2, UBE3A, UBP1, UBQLN1, UBR2, UBR4, UBTF, UBXN2A, UBXN7, UCHL5, UFD1, UFM1, UGGT1, UHMK1, UHRF2, UMPS, UNC13B, UPF3A, UPF3B, UQCRB, URI1, USB1, USF2, USO1, USP10, USP14, USP15, USP33, USP37, USP4, USP42, USP47, USP53, USP6, USP8, USP9Y, USPL1, UTP14A, UTRN, VAMP7, VAPA, VAPB, VCL, VDAC3, VEGFA, VEGFB, VEZT, VHL, VIM, VLDLR, VPS26A, VPS29, VPS37A, VPS39, VPS45, VPS50, VTA1, VTI1B, VWA5A, WAC, WBP1, WBP2, WDR18, WDR20, WDR25, WDR26, WDR46, WDR59, WDR7, WDR70, WEE1, WHR1, WIPF2, WIPI2, WNK1, WRN, WRNIP1, WSB1, WWP2, XAF1, XPA, XPC, XPNPEP1, XPO4, XPO6, XPR1, XRCC6, XRN2, YAF2, YBX1, YBX3, YLPM1, YTHDC1, YTHDF3, YWHAB, YWHAH, YWHAZ, YY1AP1, ZBTB1, ZBTB20, ZBTB21, ZBTB35, ZBTB40, ZBTB43, ZBTB49, ZC3H11A, ZC3H14, ZC3H18, ZCCHC17, ZCCHC2, ZDHHC13, ZDHHC16, ZDHHC20, ZDHHC4, ZDHHC5, ZDHHC8, ZEB1, ZFAND3, ZFAND4, ZFAND6, ZFX, ZFY, ZFYVE16, ZFYVE19, ZFYVE27, ZFYVE9, ZKSCAN3, ZKSCAN5, ZMIZ1, ZMIZ2, ZMYM1, ZMYM3, ZMYM4, ZMYND11, ZMYND8, ZNF107, ZNF138, ZNF146, ZNF169, ZNF195, ZNF2, ZNF207, ZNF236, ZNF263, ZNF273, ZNF274, ZNF302, ZNF326, ZNF331, ZNF346, ZNF384, ZNF451, ZNF480, ZNF507, ZNF511, ZNF521, ZNF532, ZNF548, ZNF549, ZNF638, ZNF655, ZNF678, ZNF687, ZNF714, ZNF76, ZNF789, ZNF808, ZNF821, ZNF875, ZNG1B, ZNRF1, ZRANB2, ZUP1, ZWILCH, ZYX, ZZZ3

Column: supp_gkv816_nar-01883-a-2015-File009.xlsx-Table_S2-Supplemental_Table_2_Primers_for_RT-PCR
Caption: SUPPLEMENTARY DATA
Genes (12): APP, CDCA7L, CTTN, ITGA6, KCNAB2, LEF1, LUC7L, MYO5A, OPA1, PPIP5K1, PRPF3, SRPK2

Column: gkv816.nxml--Unnamed_0
Caption: Despite the fact that T cell stimulation controls the interaction of TRAP**1**  PSF-dependent PMA induced splicing events (determined by RASL-Seq)Gene symbolLEF1DKFZp434I0612LUC7LAMOTL1BAT2LMYO5APRPF3TRA2APPIL5NFYABBXSNHG3-RCC1ITGA6C20orf72HISPPD2AUSP33KLC1HNRNPH3ATP11CGNASMATR3SESTD1C10orf28PEX5LWHSC1L1NCOR2CCDC7ADNPDTNBCDCA7LCTTNAPPC2orf33RPGRTPIPKCNAB2SRPK2OPA1
Genes (36): ADNP, AMOTL1, APP, ATP11C, BBX, CCDC7, CDCA7L, CTTN, DTNB, GNAS, HNRNPH3, ITGA6, KCNAB2, KLC1, LEF1, LRR1, LUC7L, MATR3, MFF, MGME1, MYO5A, NCOR2, NFYA, NSD3, OPA1, PEX5L, PPIP5K1, PRPF3, PRRC2B, R3HCC1L, RPGR, SESTD1, SRPK2, TPTE2, TRA2A, USP33
